Paper: PMC9463341
Gene lists read by software from the paper's tables and supplementary files (Rummagene). Names were converted to human gene symbols, whatever the organism studied; row order is not kept.

Column: 421_2022_Article_4995.nxml--Gene_symbol
Caption: gene functional annotation tool DAVID (https://david.ncifcrf.gov/home.jsp). Target genes of hsa-miR-193b-3p are presented in Table **6**  The list of target genes that regulated by has-miR-193b-3p (data from miRDB)LRP4ZNF618NAV3ADGRE5RBMXL1OSMRADARB1CBX7AAK1DNAAF4MSANTD2SRSF2ZBTB25AJUBAPLXNC1ABCB8NF2USP53
Genes (22): ABI2 ARHGEF12 CARF DCAF7 DMXL2 ERBB4 FHDC1 FLI1 IL17RD KCNJ2 LYRM2 MAPK10 MARF1 PIGA PLAG1 RAPGEF6 RRAS2 SIAH1 SLC10A6 SLC16A6 SOS2 VN1R1

Column: 421_2022_Article_4995.nxml--Gene_symbol_1
Genes (22): AP2M1 CADM1 CCDC28A CCND1 CLOCK CLTC CNOT6 CYREN EPHA5 ETS1 FAT4 GPR20 HEG1 HNRNPUL2 IGFBP5 NT5E PLAU TAOK1 TAPT1 TSC1 UPRT WDR82

Column: 421_2022_Article_4995.nxml--Gene_symbol_2
Genes (22): AIMP2 AREL1 ATF7IP2 CREBRF EARS2 ETV1 HOXD13 INO80D KIT KRAS LAMC1 LAMC2 P2RX5 PLCH1 RGMA RUNX1T1 ST6GALNAC5 TGFBR3 TIMM8B UBP1 YWHAZ ZMAT3

Column: 421_2022_Article_4995.nxml--Gene_symbol_3
Genes (18): AAK1 ABCB8 ADARB1 ADGRE5 AJUBA CBX7 DNAAF4 LRP4 MSANTD2 NAV3 NF2 OSMR PLXNC1 RBMXL1 SRSF2 USP53 ZBTB25 ZNF618
